Gene lists read by software from the paper's tables and supplementary files (Rummagene). Names were converted to human gene symbols, whatever the organism studied; row order is not kept.

Genes (185): PUM3, ACACB, GPI, SRBD1, FANCB, ATRIP, GKAP1, THOC7, MUS81, AURKA, UTP15, YBX2, H1-5, DDX17, NME1, UTP4, RBMX, EEFSEC, RFC1, TOPBP1, HSP90AB1, EIF2S3, TDRD3, BMS1, RPA1, GNL3, WDR36, PARP9, PSMD13, EIF2B4, TRIP4, RFC4, RBBP8, IGF2BP3, PRPS1, PSMC4, UBTF, NPEPL1, PSMA1, SRP72, GTF2H1, CSNK2B, PIP4K2C, LDHB, PIWIL1, HLTF, EME2, RAD50, DDX23, DNA2, HEATR1, PSMD2, RPA3, PRPS2, REXO4, APTX, RTEL1, RFC5, CDC5L, H3-3A, WRN, PNKP, DDX54, PARP1, CUL1, FBXL12, NOP56, SSBP1, EPRS1, EIF2B3, DNAJC9, MRE11, HMCES, HADHB, MNAT1, KPNA2, XRCC5, VDAC2, HPGDS, THOC1, CETN3, ASCC2, DDX27, POLR1C, H4C9, ALDOB, HNRNPAB, RPA2, SNU13, PRPF3, EEF1G, DHX57, IFT140, EFTUD2, ATR, EIF2B2, PCNA, MTHFD1, RECQL4, RMI1, VCP, ERCC3, TOP3B, CSNK2A2, NEK2, ATP5F1A, XRCC6, CSNK2A1, PSMA7, RPL35A, BCAS2, FANCG, BRIP1, ACACA, NUDT16, SMARCAL1, PCCB, DDX1, PFKM, POLR1A, PSMA5, KIF22, WDR43, TFAM, PRKDC, MCCC2, PSMA6, H2AX, PDCD11, NOP2, EEF1A2, EIF2S1, U2AF2, ATP5F1B, RCL1, RNASEH1, MCCC1, TOP1, RFC2, HELQ, SUB1, POLA2, ABCF1, DCLRE1A, POLQ, FAAP100, POLR2H, RUVBL2, RPS27A, FANCA, NOP58, BTRC, RECQL, CIP2A, ALDOA, RFC3, THOC3, FBL, PDE8A, VPS25, SNRNP200, EME1, PC, FANCM, DBT, FEN1, PSMD8, RBM14, EIF2B5, NAT10, TOP2A, PCCA, THOC5, EIF2S2, TOP3A, POLR1E, PA2G4, TKTL2, THOC2, DDX3X, POLR2E, DDX41, RAD52, UACA, PSMC1
Column: 41467_2022_34519_MOESM5_ESM.xlsx-synthetic_oligo_pull_down-Human_gene_name
Caption: strands, introducing DSBs surrounding the under-replicated genomic region. Since canonical NHEJ is inactivated during mitosis5**2**  Supplementary Data 2

Paper: PMC9640580
